Paper: PMC8397460
Source: Rummagene, which extracts columns of genes from supplementary tables. Genes are given as human symbols even where the study used another organism, and not in the table's order.

Column: Table_2.docx-0-Transcription_factors_TFs
Caption: for ATG5 and ATG7 promoter regions was in common for both genes (Tables S1, **S2**)  Click here for additional data file
Genes (10): THAP1, NFIX, NRF1, TEAD3, HIF1A, MZF1, RBPJ, HIC2, RELB, REL

Column: Table_1.docx-0-Transcription_factors_TFs
Caption: affinity scores for ATG5 and ATG7 promoter regions was in common for both genes (**Tables S1**)  Click here for additional data file
Genes (10): MXI1, JUN, NFIX, MNT, MYC, CREB1, MYCN, ATF7, MAX, TFEC
